Paper: PMC11232311
Gene lists read by software from the paper's tables and supplementary files (Rummagene). Names were converted to human gene symbols, whatever the organism studied; row order is not kept.

Column: 12933_2024_2339_MOESM6_ESM.xlsx-Table_S6-Unnamed_5
Genes (22): AADAT AASS ALDH4A1 ASNS BCAT1 GLS GLS2 GLUL GOT1 GOT1L1 GPT2 KYAT1 KYAT3 LGSN OPLAH PFAS SCCPDH SLC25A12 SLC25A13 SLC3A2 SLC7A11 SLC7A5
